Paper: PMC8593252
Gene lists read by software from the paper's tables and supplementary files (Rummagene). Names were converted to human gene symbols, whatever the organism studied; row order is not kept.

Column: fonc-11-760697.nxml--Genes
Caption: panel identified pathogenic mutations in TP53 and potentially damaging mutations in other genes ( **Table 1**)  The likely pathogenic variants identified in cervical spine and thoracolumbar metastasesSIFT# (score)BCORDNMT3A&MPLTP53&ACVR1ANTXR1VNN2INSL4BAZ2ATLR8
Genes (10): BAZ2A BCOR VNN2 TLR8 INSL4 ANTXR1 MPL DNMT3A TP53 ACVR1
